Paper: PMC13554711
Gene lists read by software from the paper's tables and supplementary files (Rummagene). Names were converted to human gene symbols, whatever the organism studied; row order is not kept.

Column: CTM2-16-e70761-s002.xlsx-Table_S7-Gene
Genes (15): BBS2, CACNA2D1, CASR, CHRNA1, DHTKD1, DMD, KIF11, KMT2C, MORC2, NPHP1, PKHD1, RP1, SLC26A2, SMN1, TSC2
